Paper: PMC1388219
Source: Rummagene, which extracts columns of genes from supplementary tables. Genes are given as human symbols even where the study used another organism, and not in the table's order.

Column: 1471-2180-6-4-S1.xls-Data_Analysis-Min_area
Caption: data processing and reporting tool consists of eight spreadsheets in Microsoft Excel 2000 (see **Additional file 1**)  Additional File 1DuplexPCRFusarium. The pre-formatted Excel spreadsheet facilitates automatic data processing and reporting. In short, data concerning the two largest maxima identified on the first derivative of each melting curve are processed as follows: the size of the peaks are checked against pre-set minimal values, the melting temperatures are compared with values expected for both species-specific PCR products, and the final results are presented in a tabular report  Click here for file
Genes (6): TWF1 ACKR2 C6 ATP5PF CLIC1 HMX1
